Paper: PMC5477112
Source: Rummagene, which extracts columns of genes from supplementary tables. Genes are given as human symbols even where the study used another organism, and not in the table's order.

Column: 12885_2017_3423_MOESM4_ESM.xlsx-S1_Table-Gene_Symbol
Caption: tumors versus adjacent normal esophageal tissues revealed significant differential expression of 756 genes comprising 3**4**  The gene expression data file. (XLSX 118 kb)
Genes (612): TAX1BP1, ARPC1B, PHACTR4, FEN1, CRCT1, ISOC1, TTC22, CCNG2, NFIA, SPTLC1, TENT5B, PAFAH1B2, HSD17B4, CXCL8, SHROOM3, SLK, RPF2, GRHL3, RAB5A, COA6, AMOTL2, NOP56, SORT1, NME1, CENPF, ERO1A, UCHL3, SMARCA2, CAPZB, TMBIM4, H2AC6, RRAGD, LSM7, PSMD2, PSME4, SMIM14, KYAT3, S100A16, ALCAM, SAMD9, FAM3D, NDUFS4, SHC1, EPS8L1, TMEM79, PTPRK, F11R, PRSS27, U2SURP, SMAGP, DKC1, SLC24A3, PSME3, STN1, TBL1XR1, UFD1, PRPF40A, CHMP2B, FOXP1, CCT2, VMP1, PRKCI, RER1, MTDH, HSPD1, NOL11, PLAC8, CALU, ATP1B3, PFN2, MTMR10, SOX4, ECHDC2, TPD52L1, IKZF2, PIM1, ZDHHC20, ALDH7A1, SPNS2, PKN2, TMPRSS2, HSPH1, MAPK13, EIF3B, SINHCAF, GANAB, HNRNPM, GPSM2, HEBP2, COBLL1, ABCC1, ARPC3, LRRC58, BLNK, ULK3, PSMD4, RAB27B, ALDH9A1, PDHB, DHRS3, PADI1, ABCC5, SPG7, CAPN14, ALS2CL, NT5C2, ORC6, PEA15, STMP1, MCM2, FSCN1, RHOQ, FCHO2, CPNE3, CRKL, SH3BP4, CCDC6, MT1G, PSMD3, SREK1IP1, USP14, GPR157, CSTB, MARCKSL1, SLC39A6, CEACAM7, CMPK1, EMP1, PRSS2, ARL6IP5, MAP3K1, STARD7, CEACAM1, EFTUD2, SASH1, TMEM9B, DSG2, MSH6, SH3GL1, CMC2, YTHDF1, PPA2, DBNL, REL, BNIPL, ZNF146, IRF6, CERS2, NT5C3B, SNRPG, HSP90AA1, EPS8L2, ASAH1, H1-10, MCM6, SCP2, RAP2A, RHOA, AP3S1, AAK1, DUSP22, NAPA, HSPB8, DHRS1, GPC1, RPL15, FXR1, HPGD, GCLC, CRISP3, SLC30A9, SLC6A8, PRAG1, SH3GLB1, RNF141, CDK4, AMZ2, SLC3A2, PSMG3, SUCLG2, EPHA2, RNF11, MPZL3, BLOC1S1, FTL, MBD4, LMAN2, RBMS1, GLG1, PINK1, FAM220A, MYH9, NMT1, PPIC, HCAR3, PRR11, DOCK9, IRF2BP2, RASEF, BANF1, IGF2BP2, FAM3B, CLDN7, ACADM, SPAG16, ABLIM1, PSMD14, LYNX1, IPO9, SLC38A1, CWH43, AKR1B1, FAM43A, NEBL, DENND2C, TPRG1, VSIR, ATP13A3, NAP1L1, NIPAL2, GNAI3, GMPS, RALA, APMAP, BICD2, TRMT112, SNRNP200, PDLIM2, RANBP1, RNF10, COXFA4L3, MGST2, BLVRA, EHF, ITPRID2, MUC20, RAP1A, TOP2A, RPL29, WDR72, PLCD1, PGM1, MED1, MAP3K2, THOC7, MPZL2, SERPINB1, POLR2H, GSTO1, UQCRQ, RUVBL1, HIBCH, ATP5PB, SEC24C, TSPO, A2ML1, ZC3H15, EPPK1, CCT4, BBOX1, ILF3, PHF5A, PSMB4, OPHN1, SDCBP2, GPX4, IRX3, TMPRSS11E, NIFK, PNRC2, YWHAG, ANXA11, STK39, NOP2, TRNP1, RAB25, TP53I3, RLIG1, LRRC8D, GPD1L, CERS3, VAT1, SF3B2, CXCR2, MRPL47, PSMA7, PPTC7, ATP5MK, C19orf33, RMND5A, AKR7A2, UTP4, RAP1B, FBXL5, UBL3, RNF13, LDHB, SMG7, CSDE1, PSMB3, MBNL3, SSB, ERBB3, PITHD1, TSPAN6, TSNAX, PHC3, CNN3, CDC25B, PPP1R14C, CEBPB, COCH, CUX1, SMAD1, SSRP1, PTPN2, KHDC4, RHOD, PDCD4, NMU, ANKRD13A, DNAJC2, RASSF5, CAST, HACD3, ACP3, SH3YL1, ACTL6A, ADK, HSP90B1, COMMD8, CYP2C18, PITX1, ID1, PHB1, RAD23A, TMEM245, IMPA2, PDCD6IP, BCL10, DLG1, SLURP1, DAP3, GUK1, ADH7, HAT1, VAMP3, EFNA1, MXRA7, FBXO34, EPCAM, ODC1, ADAR, SUMF1, PIEZO1, TMPRSS11B, CCNG1, CACYBP, TPM1, CORO1C, UBE2Q1, CCNI, MYDGF, HAS3, AKR1A1, PSMB1, PSMD11, ACOX1, VAV3, PTPRZ1, NDFIP2, BRK1, CLIC3, METTL5, TRIP10, MYO10, ATP6V1D, TTC9, FUT6, THSD4, LMBRD1, MUC1, SH3BGRL3, SMDT1, STIP1, PGM2, FABP5, BTG1, SOX2, IAH1, LTA4H, EIF2AK1, TMEM40, PRKCH, SACK1D, TGM1, NUCB2, SAMD5, MAST4, ATF4, PPP1R3C, GNA13, ANP32E, ZDHHC13, SCEL, PTK6, IGF2R, KAT2B, RPL22, MARCHF5, EVPL, KIAA0930, FUS, HDGF, SLC44A1, HNRNPU, TFRC, ITPR3, S100A14, MFSD1, TSTD1, DHX36, GOLPH3L, FAM91A1, CXCL17, LUM, ZHX1, PRPF4, SNRPB, LSM3, ELOVL5, NTPCR, STX12, RHOB, CALD1, SNX3, CCT3, RRM2, TIAM1, AARS1, CPT1A, LRRC59, TCF4, CLCA4, UBE2E1, RBM47, EHD3, KPNA2, ARF4, ACLY, CAMSAP2, CYP3A5, SERPINB2, CLIC4, LMO7, ACAA1, SF3B4, KRT17, LPAR6, PLXNA1, PSMD12, RNF168, SEC62, RAMAC, RNPS1, LPIN1, UHRF1, AGPAT3, LMNA, ITGA6, STK24, ARPC2, CD59, TOMM20, KGD4, GRN, OPTN, LITAF, MED13, SH3BGRL2, SNRPB2, CCT7, TMEM45B, NCOA2, FBXL3, TGFBI, NOP58, ATP5PO, CKS1B, AJUBA, XPR1, PHLDB2, ABCD3, CD24, SDHA, MAPK3, PALLD, KRCC1, COPRS, SPCS1, ADGRG1, FAM174A, CHD1L, ENAH, DNAJC5, PRKAR2A, ALDH3A2, CROT, POLR1D, DDX18, PPDPF, CCNB2, GLA, DNM1L, TMEM59, SH3BGRL, AIF1L, SLC25A36, CASK, CYSRT1, NFE2L1, VSIG10L, GNG5, EIF4EBP2, DUOX1, PRNP, YME1L1, KLK12, KLK13, PPP1R13L, COX7C, RIPK4, RPL14, CDC42, BEX4, NAGK, SHMT1, GDPD3, CNPPD1, RACGAP1, LAMTOR3, PRDM1, PYCR2, EXOC1, PDIA4, FRMD4B, ABTB3, DDX39A, MRPS10, FAABTP, PNPT1, SERPINB6, NDUFA3, KCNK1, TENM2, MTHFD2, EIF1, GALNT12, TMED3, SNRPE, ATIC, MFHAS1, DESI2, GPNMB, PTN, TPBG, INO80C, EMC3, NAXE, SPSB3, PPP1R7, KIAA0232, RAB5B, CRABP2, MACF1, ESPL1, IFI30, IRAK1, MPC1, TP63, C1orf116, TMEM230, ATP2B4, RANBP9, GBP6, ENDOU, VMA21, TECR, TUG1, TAGLN2, PPT1, FERMT1, ITGAV, WNK1, FMO2, ECM1, PCYT1A, NIBAN2, MAL2, NONO, KHSRP, ELOVL1, DCUN1D5, KRT78, PFDN2, TSC22D1, CEBPZ, SYTL1, INPP1, SLC11A2, ARRDC3, GPT2

Column: 12885_2017_3423_MOESM9_ESM.xlsx-Sheet1-GSE17351; 12885_2017_3423_MOESM9_ESM.xlsx-Sheet2-GSE17351
Caption: IPA predicted that 1**9**  The meta-analysis of ESCC gene expression studies. (XLSX 438 kb)
Genes (125): VGLL3, IKBKE, CYBB, FOSL1, AIRE, BNIP3L, PLAUR, CLDN7, HNF1A, LIF, EGFR, BCL3, E2F3, RB1, CD40LG, ITGAV, FGF2, IRF7, ELF3, TBX2, EGF, CCND1, IL3, FUT8, CDH1, FN1, LIPE, ADA, AURKB, PPARGC1A, RBL1, MEF2C, ORMDL3, RABL6, CBX5, SCD, ANGPT2, ACKR2, HMGB1, TP53, IL10RA, GATA4, S100A7, FOXO1, IL17F, OSM, CEBPB, SPDEF, TNFSF11, TOB1, ERBB2, TRAF6, CSF2, TNFSF13B, CDKN1A, FBN1, NOD2, SPP1, KAT6A, ETS1, E2F2, NUPR1, RBL2, PLAU, TNF, EP400, ABCB4, TBX5, IL1B, ROCK2, CXCL8, PTGER2, IRF4, NTRK2, PTGS2, PDLIM2, RARA, MAP3K7, HGF, TCF7L2, FOXM1, IL17RA, KLF5, ELK1, MAVS, IKBKG, CTNNB1, PRKG1, SRC, ACTN4, HNF4A, SMARCA2, CR1L, HCAR2, E2F1, IL1A, NAMPT, IHH, RUNX1, CTLA4, DYRK1A, PRDM1, AGT, TNFSF12, IL32, PTHLH, TRADD, NKX2-1, IL10, KRT17, MYOCD, IL1RN, RASSF1, SRF, HAND2, CCN1, RET, IL6R, SMARCB1, NR3C1, PPARG, KLF2, APC, AKT1, FOXF2

Column: 12885_2017_3423_MOESM9_ESM.xlsx-Sheet1-GSE20347; 12885_2017_3423_MOESM9_ESM.xlsx-Sheet2-GSE20347
Caption: IPA predicted that 1**9**  The meta-analysis of ESCC gene expression studies. (XLSX 438 kb)
Genes (70): KRAS, BTK, CTLA4, IFNA2, EIF2AK2, HNF1A, SRC, E2F6, IL13, MITF, ESR1, CD24, CEBPA, EGR1, RARA, FOXM1, IRF4, SPDEF, TGFB1, HNF4A, CLDN7, IRF3, CSF1, PTEN, SATB1, PRKCD, AR, KDM5B, IL18, SPP1, RAC1, FOSL1, TLR7, CDKN1A, CCND1, TRAF2, RABL6, NAMPT, MBD2, NUPR1, F2, SMARCE1, IFNL1, PDCD1, SMAD3, PKM, TLR9, IL21, SMAD4, NEUROG1, CTNNB1, FBN1, ITGAV, ETV5, EGFR, AURKB, HMOX1, CCN5, MAVS, PRL, TP53, HSF1, CCNK, TICAM1, RPS6KB1, MYOCD, NFKB1, PRKAR1A, CBX5, FOXO1

Column: 12885_2017_3423_MOESM9_ESM.xlsx-Sheet1-GSE23400; 12885_2017_3423_MOESM9_ESM.xlsx-Sheet2-GSE23400
Caption: IPA predicted that 1**9**  The meta-analysis of ESCC gene expression studies. (XLSX 438 kb)
Genes (130): FGF2, RBL2, HNF1B, RETNLB, MYOCD, PLAT, TNFRSF1A, IGF2BP1, PRKG1, BTK, RAC1, ITGAV, TNFSF11, CD44, NTRK2, HRAS, TRAF2, CTLA4, IFNL1, IL6R, MXI1, FN1, JUN, PTGER2, F3, PPARG, CCN5, E2F2, TLR7, IL19, YAP1, FOXM1, COL18A1, ADAM17, PRL, FBN1, ACKR2, IL1A, NUPR1, HDAC2, SMAD3, TNFRSF1B, ALOX5, HDAC1, VGLL3, HNF1A, FUT8, ADA, IL1RN, CD28, TP53, EGFR, CSF2, AHR, EGF, PLG, CTNNB1, CDH1, DYRK1A, CCN1, WNT3A, KLF2, ALDH2, STAT3, GLIS2, KDM5B, IRF4, RET, ABCB4, IL6, TBX2, APC, E2F1, FZD9, SMAD1, AGT, IL17F, ERBB2, ETS1, TGFB3, APP, SPP1, MIF, FOXO3, ELK1, HAND2, CCND1, RARA, BNIP3L, ANGPT2, TRADD, RB1, TRIM24, ESR1, SMAD4, SPDEF, TGFB1, HNF4A, CHADL, SNAI1, HGF, CDKN1A, ATP7B, FOSL1, RBL1, CD40LG, MAP3K1, IRF5, PPARGC1A, CEBPB, CLDN7, NOTCH3, NKX2-1, GLIS1, PTEN, NEUROG1, CR1L, SMOC2, TCF3, NR3C1, RABL6, NAMPT, INHBB, CDKN2A, IRF7, HOXD3, ALDH1A2, SMAD2, TNF, MTPN

Column: 12885_2017_3423_MOESM9_ESM.xlsx-Sheet1-GSE29001; 12885_2017_3423_MOESM9_ESM.xlsx-Sheet2-GSE29001
Caption: IPA predicted that 1**9**  The meta-analysis of ESCC gene expression studies. (XLSX 438 kb)
Genes (184): IL17RA, RAC1, DKK1, PRL, HDAC1, E2F2, PARP9, NTRK2, NOTCH3, FGF8, TBX2, FOXM1, OSM, FN1, BNIP3L, IFNA5, EZH2, WNT3A, MSC, FBN1, PAX8, RABL6, RET, NUPR1, ANGPT2, HGF, MYOCD, CCND1, NR1I3, HAND2, HCAR2, EIF4G1, TCF7L2, ABCB4, IL1A, CDH1, AGT, IFNA6, ATIC, CHD4, AXL, TASP1, IL18, GLIS2, CDKN1A, CSF2, ETV5, EBF1, IGF2BP1, ALOX5, IL2, TGFB3, IL1RN, RIGI, IFNAR2, TRAF6, E2F6, ALDH1A2, IFNA21, PTGS2, NOD2, IFNL1, EP400, IL6, AHR, CCN5, ESR1, TICAM1, ABL1, IFNB1, IFNA2, UHRF2, IRF3, SMOC2, MEF2C, TFDP1, E2F1, HNF1B, PDCD1, INHBB, MERTK, HOXD10, KLF2, TP53, KDM5B, FOSL1, CLDN7, DNASE2, MYCBP, RARA, MYC, AQP1, TRIM24, TGFBR2, GRB2, STAT2, CR1L, XIAP, ITGAV, RBL2, NKX2-1, ERBB2, MTPN, APP, SPP1, CDKN2A, MAVS, TRADD, GLIS1, NLRP3, ACKR2, IFNA14, ATP7B, RETNLB, IFNA16, CXCL8, HNF1A, FZD9, CCN2, IFNA8, TLR7, ETS1, CD14, MXI1, SMARCB1, IFNA4, RB1, IL17F, RELB, PIK3R1, NAMPT, JUN, IRF5, CKS1B, MYD88, IRF7, CTNNB1, STAT3, CEBPB, PKD1, IFNA7, NR3C1, IFNA10, FOXO3, ADAM17, POMC, PSEN1, MBD2, TNFSF12, MYB, TAF4B, MITF, E2F3, HNF4A, SP1, POU5F1, FGF2, CD2, EGFR, CEBPE, IRF4, PTGER2, MYBL2, AURKB, KAT6A, RBL1, IL6R, CCNK, APC, LEPR, VEGFA, PARP1, EGF, GLI2, CTLA4, HDAC2, SPDEF, BID, NDUFA13, DYRK1A, RCAN1, PPARG, CD44, RNF216

Column: 12885_2017_3423_MOESM9_ESM.xlsx-Sheet1-GSE33426; 12885_2017_3423_MOESM9_ESM.xlsx-Sheet2-GSE33426
Caption: IPA predicted that 1**9**  The meta-analysis of ESCC gene expression studies. (XLSX 438 kb)
Genes (297): RB1, SIM1, SYVN1, MAPK3, SOX3, VGLL3, IL17A, SRC, IRF3, MED1, SOX1, NFKB1, CREB1, MAP3K1, CD38, CD24, TCF7L2, CCN5, NFE2L2, BRD4, MYBL2, PDGFC, CCN2, HIF1A, PARP9, TFAP4, SOX4, SET, ELF3, NFKBIA, ELK1, SMAD3, IGF1R, JUNB, EP400, PRKCA, BTK, IGF2BP1, MYD88, TGFBR3, EGF, RAC1, RABL6, ADA, CAT, SEMA7A, STAT3, CCND1, F2, RBL1, OSM, FGFR1, ITGB3, PRL, TWIST2, DYRK1A, CXCR4, RAF1, CREB3L1, RELA, CD28, PRKCE, E2F1, ESR1, E2F6, GRP, FGF7, MKNK1, PTPN6, FOXM1, GMNN, BAX, HGF, HTT, EBF1, ADAM17, PTGER2, PLAT, FN1, STAT1, EGFR, IFNA2, PRKCI, CDKN1A, FHIT, IL4, IRF5, IL1B, ABCB4, GLI1, CSF2, FZD9, IL2, CTNNB1, DKK1, ALDH2, INHBA, ZAP70, F3, TNF, AGT, BMP6, ACTL6A, CCL5, IL1A, ERG, ETS1, APOE, CREBBP, INHBB, GLI2, HDAC1, MXI1, SMAD2, ACKR2, TCF3, LEP, RNF31, IFNG, SHH, LEF1, STAT6, ATF4, NOTCH3, STAT4, GFI1, GDF2, PGR, KDM5B, TGFB1, CEBPB, TLR3, TRIM24, ANGPT2, LCN2, NRG1, GPX1, HMGB1, EDN1, PIM1, CHUK, SMAD4, SP1, A2M, BNIP3L, ERBB2, MITF, EIF4G1, SMAD7, GLIS2, TICAM1, POU5F1, AKT1, IFNB1, KLF4, IL18, IL6, COL18A1, ETV4, WNT3A, APP, TOB1, XBP1, SOCS1, MYC, PDGFB, CCL3, TFAP2C, MYOD1, JAK2, IKBKB, TAF4B, ABL1, TGFBR2, SOD1, ALDH1A2, SMOC2, CDKN2A, IRF2, MGAT5, LIF, FGF2, PKM, VEGFA, IL27, FUT8, DSP, BSG, E2F3, TNFSF11, PARP1, IRF4, UXT, CCNK, AREG, EDNRA, DOCK8, EGR1, BMP2, PTK2, CSF1, RUNX2, MAP2K1, IL3, CNTF, SASH1, SPP1, SPDEF, MAP3K14, GDNF, IL5, FBN1, NUPR1, IL1RN, NCOA3, IL17RA, CD44, HRG, NEUROG1, INSIG1, SMARCA4, CCN1, AQP11, GNA12, PRNP, PKD1, MAP2K4, TLR4, KLF2, OLR1, LTBR, PTX3, PIN1, CD40LG, WNT1, AR, E2F2, PTGS2, CR1L, IL33, TAF4, DEF6, IRF8, EPAS1, MET, ATP7B, TLR2, TREM1, KLF5, GPS2, ARNT2, REL, RETNLB, NTRK2, CCL11, SPIB, MYB, TNFRSF1B, RBL2, VDR, PRKCB, CXCL12, JUN, SAMSN1, NGF, YAP1, ACOX1, TBX2, IGFBP2, IRF7, EIF4E, KRT17, FOXO1, ZBTB16, RET, TCF4, PLAUR, XDH, CSF1R, IFNL1, TGFBR1, IFI16, KITLG, MAP2K3, TRPV4, PCDH11Y, SELPLG, FOXA1, MTPN, IRF1, FLT1, CD247, IGF1, TGFB3, GAST, PTH, IL13

Column: 12885_2017_3423_MOESM9_ESM.xlsx-Sheet1-GSE33810; 12885_2017_3423_MOESM9_ESM.xlsx-Sheet2-GSE33810
Caption: IPA predicted that 1**9**  The meta-analysis of ESCC gene expression studies. (XLSX 438 kb)
Genes (44): PTPRJ, OLR1, FN1, CDKN2A, CTNNB1, SAMSN1, MEF2D, IGFBP2, TGFB3, TNFRSF1B, ADAM17, FSHR, ERBB4, MYB, EGR2, BRD2, TGFB1, CASP1, TRIM24, IFI16, ZBTB16, NRIP1, IL10RA, ERG, F3, SP1, HGF, HNRNPK, EGF, EIF2AK4, EDN1, KCNK9, SHH, NR1H3, AHI1, ERBB2, ANGPT2, CCND1, ETS1, FSHB, LYN, GNRH1, SP3, WNT1

Column: 12885_2017_3423_MOESM9_ESM.xlsx-Sheet1-GSE45670; 12885_2017_3423_MOESM9_ESM.xlsx-Sheet2-GSE45670
Caption: IPA predicted that 1**9**  The meta-analysis of ESCC gene expression studies. (XLSX 438 kb)
Genes (170): IL22, HNF4A, POU5F1, IFNA2, TRAF3IP2, PIN1, ACTB, TRAF6, IPMK, MAVS, VDR, IL17F, HAND2, GDF9, IHH, MIF, EBF2, ERBB4, DMD, ORMDL3, TNFSF13B, PDLIM2, FOXF1, ITGAV, WLS, JAK1, PTGER2, KDM5B, IFNG, NDRG1, SOX1, RABL6, MYOCD, TWIST1, E2F1, KRT17, CD40LG, IRF3, JAK2, IL17A, CEBPB, PPIF, SOX7, IL10, FAS, KAT6A, GMNN, IRF4, MAP2K6, SMARCB1, PARP9, S100A9, HRAS, EHF, TBX5, IKBKE, EIF4E, UPF2, KLF2, CSF2, NREP, DYRK1A, XIAP, IRF7, IL1A, HEY2, IL1RN, APP, ELK1, FGF1, IFNL1, INSIG1, IL17C, PAX1, JUN, TLR5, NAMPT, TNFSF12, SPP1, CCND1, NR3C1, EP400, PAF1, EIF2AK2, NRG1, PPRC1, IL21, SOX3, FGF7, EZH2, TRIM24, SRF, H1-6, S100A6, SOX2, TICAM1, TNFRSF11B, RBL2, GLI3, RIGI, PTEN, TP63, ANGPT2, MAP3K7, FLT1, TRADD, MEF2C, ERBB2, STING1, JAG1, TCF7L2, EGFR, MYOD1, OSM, S100A7, FN1, TBX2, MYD88, HGF, MAP3K1, IL17RA, FZD9, HMGB1, NFKB1, TNFSF11, EGF, TINCR, TLR9, STAU1, TNFRSF1A, MYC, TNFRSF14, E2F2, KCNK9, ACKR2, GH1, PGF, TNF, FOSL1, ADA, FOXF2, FOXO1, PRL, VIP, CDKN1A, TWIST2, IRF5, BNIP3L, NOD2, PDCD1, NOS2, IL27, THRA, GATA4, P2RY14, MAPK1, POR, IL6, MKNK1, GATA6, SMOC2, SASH1, STAT1, SAMSN1, CD40, S100A8, GATA3, TLR3, IL10RA, MYCN

Column: 12885_2017_3423_MOESM9_ESM.xlsx-upstream_activated_ranked-GSE17351
Caption: IPA predicted that 1**9**  The meta-analysis of ESCC gene expression studies. (XLSX 438 kb)
Genes (52): IL10, BNIP3L, TP53, PTHLH, GATA4, PPARG, SRF, IKBKG, NUPR1, DYRK1A, BCL3, KLF2, ABCB4, CR1L, RASSF1, RBL2, NR3C1, IRF4, CDKN1A, TCF7L2, HCAR2, MEF2C, ACKR2, PRKG1, SCD, APC, PPARGC1A, CDH1, HAND2, FUT8, IL1RN, TOB1, CTLA4, RBL1, TBX5, NKX2-1, RUNX1, SMARCB1, LIPE, RB1, CLDN7, SPDEF, HNF1A, AIRE, ROCK2, PRDM1, SMARCA2, MYOCD, ADA, HNF4A, FBN1, IL10RA

Column: 12885_2017_3423_MOESM9_ESM.xlsx-upstream_activated_ranked-GSE20347
Caption: IPA predicted that 1**9**  The meta-analysis of ESCC gene expression studies. (XLSX 438 kb)
Genes (44): SMAD3, RAC1, IFNL1, CBX5, TLR7, EGR1, IL21, PRKCD, CD24, MBD2, SMAD4, AURKB, CCND1, CCNK, IL18, SATB1, RARA, ESR1, MITF, PKM, CTNNB1, TGFB1, FOXM1, ITGAV, RABL6, PRL, MAVS, TLR9, F2, NFKB1, IRF3, NAMPT, FOSL1, CSF1, ETV5, SRC, FOXO1, TRAF2, SPP1, TICAM1, EIF2AK2, KRAS, IFNA2, EGFR

Column: 12885_2017_3423_MOESM9_ESM.xlsx-upstream_activated_ranked-GSE23400
Caption: IPA predicted that 1**9**  The meta-analysis of ESCC gene expression studies. (XLSX 438 kb)
Genes (76): HRAS, RET, CEBPB, FOSL1, TRADD, ELK1, PLG, MTPN, IL17F, FOXM1, RARA, VGLL3, FGF2, SPP1, INHBB, SMAD2, WNT3A, TGFB3, PTGER2, SMOC2, IL19, E2F2, TNFRSF1A, FN1, NAMPT, ITGAV, AGT, SMAD4, HOXD3, IGF2BP1, IL6R, F3, TRAF2, CTNNB1, TGFB1, ETS1, TBX2, IRF5, EGF, IL1A, TNFRSF1B, NTRK2, SMAD3, RAC1, ERBB2, IL6, MIF, E2F1, RABL6, CCN1, TLR7, IFNL1, FZD9, CSF2, TNF, ANGPT2, EGFR, ESR1, ADAM17, MAP3K1, RETNLB, YAP1, STAT3, NOTCH3, JUN, CD40LG, PLAT, IRF7, CCND1, SMAD1, SNAI1, APP, CD44, HGF, TNFSF11, PRL

Column: 12885_2017_3423_MOESM9_ESM.xlsx-upstream_activated_ranked-GSE29001
Caption: IPA predicted that 1**9**  The meta-analysis of ESCC gene expression studies. (XLSX 438 kb)
Genes (124): MYCBP, CSF2, IFNAR2, PARP9, XIAP, TAF4B, CD14, HGF, IRF5, IFNA4, IL2, IL18, FN1, IL1A, ESR1, EP400, CD44, CTNNB1, TASP1, E2F1, NOTCH3, IFNA16, INHBB, GLI2, PTGER2, MAVS, PRL, RETNLB, IFNA8, TGFBR2, IL6, OSM, UHRF2, TRAF6, FOSL1, AGT, APP, IFNA7, CEBPB, TLR7, SP1, MTPN, TRADD, TICAM1, IFNA2, CHD4, MYC, CKS1B, NOD2, ADAM17, ETV5, RCAN1, GRB2, NTRK2, CD2, KAT6A, FOXM1, RELB, IRF7, PAX8, VEGFA, ANGPT2, CCND1, NAMPT, POU5F1, PTGS2, HOXD10, RAC1, RABL6, RARA, ETS1, EGFR, PIK3R1, IFNA14, E2F2, MYD88, IL17F, ABL1, IFNA6, TNFSF12, ITGAV, EGF, JUN, SPP1, PARP1, MYBL2, WNT3A, BID, ERBB2, IFNA21, MITF, EIF4G1, IFNL1, FZD9, RIGI, IL17RA, IL6R, EBF1, IRF3, SMOC2, AXL, FGF8, CCNK, MBD2, IGF2BP1, MYB, IFNA5, AURKB, FGF2, IFNA10, CCN2, RET, MSC, E2F3, MERTK, CXCL8, STAT3, TBX2, TGFB3, AQP1, TFDP1, EZH2, IFNB1, STAT2

Column: 12885_2017_3423_MOESM9_ESM.xlsx-upstream_activated_ranked-GSE33426
Caption: IPA predicted that 1**9**  The meta-analysis of ESCC gene expression studies. (XLSX 438 kb)
Genes (234): PRKCB, CCN2, IL1A, EGFR, NCOA3, MGAT5, GLI1, MYB, NTRK2, SMAD3, WNT1, NFE2L2, TGFBR1, HTT, SMAD4, IL2, SMOC2, CCN1, PTGER2, YAP1, CREB1, EDN1, HIF1A, PTH, EDNRA, DOCK8, ETV4, TLR4, EGF, AGT, CD40LG, CD38, IKBKB, A2M, TREM1, VEGFA, RABL6, VDR, AR, PARP9, CNTF, FGF7, F2, IL17RA, EIF4E, MED1, MAPK3, MYOD1, TGFB3, FLT1, LEP, CREB3L1, MET, PRKCI, KITLG, NFKB1, GNA12, RAF1, SPP1, BAX, STAT6, OLR1, PRL, JAK2, AREG, GDNF, IL33, CCNK, PIM1, PIN1, CSF1, ABL1, XBP1, CD24, ERBB2, SAMSN1, TICAM1, PARP1, EGR1, NFKBIA, SYVN1, NGF, ELK1, SELPLG, CD247, CHUK, STAT1, FZD9, GDF2, AKT1, CCL11, NOTCH3, ERG, LIF, RET, IL3, IRF5, RUNX2, FOXO1, VGLL3, IFNG, SASH1, SIM1, SRC, RETNLB, IFNL1, TNFRSF1B, STAT3, MAP2K3, PKM, MTPN, IL18, POU5F1, IL6, CCL3, IL27, OSM, PTGS2, TRPV4, TGFB1, TNF, GAST, IRF1, IL4, E2F1, TBX2, ESR1, IL13, HGF, PCDH11Y, CCL5, BRD4, BSG, MAP2K4, MAP3K1, EP400, PTK2, ACTL6A, KRT17, EPAS1, BMP6, LCN2, NRG1, MITF, ANGPT2, INHBA, CREBBP, LTBR, CSF2, PDGFB, GLI2, TNFSF11, TAF4B, IGF2BP1, RNF31, JUNB, SOX4, FN1, IRF8, MYD88, IRF3, TWIST2, MAP3K14, RELA, SEMA7A, ZAP70, MYBL2, SP1, HMGB1, IFI16, IL5, HRG, F3, RAC1, FGF2, FGFR1, CSF1R, STAT4, CCND1, PLAUR, ADAM17, REL, ITGB3, PGR, PRKCA, ARNT2, PLAT, TGFBR2, GRP, CXCL12, EIF4G1, IGF1R, CXCR4, INHBB, CD44, SHH, ELF3, IFNA2, KLF5, IL17A, CEBPB, EBF1, JUN, SMARCA4, PRKCE, SPIB, CTNNB1, KLF4, SMAD2, TCF4, FOXM1, TLR3, LEF1, ETS1, PDGFC, ATF4, MKNK1, PRNP, TCF7L2, TFAP4, IGFBP2, APP, MYC, E2F3, IFNB1, E2F2, IGF1, TLR2, DEF6, IRF7, BMP2, MAP2K1, IL1B, WNT3A

Column: 12885_2017_3423_MOESM9_ESM.xlsx-upstream_activated_ranked-GSE33810
Caption: IPA predicted that 1**9**  The meta-analysis of ESCC gene expression studies. (XLSX 438 kb)
Genes (8): CDKN2A, TRIM24, LYN, ZBTB16, GNRH1, IFI16, KCNK9, IL10RA

Column: 12885_2017_3423_MOESM9_ESM.xlsx-upstream_activated_ranked-GSE45670
Caption: IPA predicted that 1**9**  The meta-analysis of ESCC gene expression studies. (XLSX 438 kb)
Genes (117): CCND1, KAT6A, TNFSF13B, NOD2, APP, VDR, ELK1, TRAF6, RIGI, CD40, TNFRSF14, MAP3K1, TNFSF12, NOS2, MAVS, HEY2, TRAF3IP2, GMNN, TLR9, NAMPT, IFNG, MYCN, IL17F, IHH, FGF1, IFNA2, IFNL1, EP400, JAG1, MAP3K7, MIF, SMOC2, UPF2, S100A7, IL17C, FGF7, TBX2, TNFRSF1A, EIF4E, TNFSF11, EZH2, E2F1, FOXF2, IRF5, HGF, FAS, EHF, EGF, E2F2, PPRC1, TICAM1, ERBB2, PGF, NRG1, IL17A, CSF2, HMGB1, FN1, XIAP, TRADD, S100A9, IKBKE, OSM, IRF3, HRAS, TLR5, MYC, ITGAV, RABL6, IL17RA, SOX2, IL1A, JAK1, S100A6, SOX1, S100A8, PAF1, JUN, SASH1, IL21, MAP2K6, IL6, FLT1, JAK2, IL22, STAT1, EIF2AK2, ORMDL3, IL27, SOX3, PDLIM2, ERBB4, STAU1, NFKB1, ACTB, ANGPT2, FZD9, CEBPB, MYD88, TP63, TINCR, PRL, FOSL1, KRT17, PPIF, NDRG1, PARP9, EGFR, SPP1, TLR3, TNF, PTGER2, CD40LG, FOXO1, IRF7, STING1, SAMSN1

Column: 12885_2017_3423_MOESM9_ESM.xlsx-upstream_inhibited_ranked-GSE17351
Caption: IPA predicted that 1**9**  The meta-analysis of ESCC gene expression studies. (XLSX 438 kb)
Genes (73): RET, IL17RA, VGLL3, FGF2, HGF, SPP1, HMGB1, CXCL8, FOXM1, IL3, NOD2, S100A7, NTRK2, E2F1, IL1A, OSM, KLF5, SRC, ETS1, RABL6, CD40LG, ANGPT2, CCND1, ORMDL3, FOXO1, E2F2, TNFSF13B, KRT17, EP400, IL1B, PTGER2, TBX2, IL17F, ERBB2, TNFSF11, CCN1, IL32, ELF3, IHH, RARA, IKBKE, LIF, TNF, AKT1, MAP3K7, ACTN4, PTGS2, FOXF2, FOSL1, TRAF6, CTNNB1, IL6R, EGF, KAT6A, TRADD, PDLIM2, IRF7, CBX5, E2F3, MAVS, PLAUR, ELK1, PLAU, ITGAV, NAMPT, CYBB, EGFR, TNFSF12, AURKB, CSF2, FN1, AGT, CEBPB

Column: 12885_2017_3423_MOESM9_ESM.xlsx-upstream_inhibited_ranked-GSE20347
Caption: IPA predicted that 1**9**  The meta-analysis of ESCC gene expression studies. (XLSX 438 kb)
Genes (26): HMOX1, CTLA4, HNF4A, SMARCE1, HNF1A, PRKAR1A, FBN1, NUPR1, CEBPA, TP53, HSF1, CCN5, SPDEF, IRF4, CLDN7, MYOCD, KDM5B, PTEN, BTK, CDKN1A, RPS6KB1, PDCD1, IL13, NEUROG1, E2F6, AR

Column: 12885_2017_3423_MOESM9_ESM.xlsx-upstream_inhibited_ranked-GSE23400
Caption: IPA predicted that 1**9**  The meta-analysis of ESCC gene expression studies. (XLSX 438 kb)
Genes (54): FBN1, ATP7B, FOXO3, FUT8, TCF3, GLIS2, RBL1, CHADL, PTEN, CR1L, HNF1A, HDAC1, DYRK1A, NR3C1, BNIP3L, HDAC2, HNF4A, NUPR1, NKX2-1, ACKR2, SPDEF, AHR, GLIS1, CD28, CDKN1A, RB1, HNF1B, ALOX5, MYOCD, IL1RN, TP53, CLDN7, TRIM24, ABCB4, ALDH1A2, RBL2, CDH1, HAND2, ADA, CDKN2A, KDM5B, IRF4, BTK, PPARG, NEUROG1, MXI1, COL18A1, APC, CCN5, CTLA4, KLF2, ALDH2, PPARGC1A, PRKG1

Column: 12885_2017_3423_MOESM9_ESM.xlsx-upstream_inhibited_ranked-GSE29001
Caption: IPA predicted that 1**9**  The meta-analysis of ESCC gene expression studies. (XLSX 438 kb)
Genes (60): TP53, IRF4, IL1RN, RNF216, RBL1, CDH1, NKX2-1, NUPR1, PPARG, MYOCD, NLRP3, PDCD1, RB1, MEF2C, HCAR2, NDUFA13, LEPR, E2F6, CR1L, ABCB4, HDAC1, HNF1A, NR3C1, DYRK1A, CLDN7, CEBPE, GLIS2, ATP7B, POMC, CDKN1A, CDKN2A, DKK1, HNF4A, RBL2, HNF1B, AHR, HAND2, KDM5B, SPDEF, APC, CCN5, SMARCB1, DNASE2, ALDH1A2, FOXO3, ATIC, KLF2, GLIS1, PKD1, MXI1, FBN1, TCF7L2, BNIP3L, ACKR2, TRIM24, CTLA4, NR1I3, PSEN1, HDAC2, ALOX5

Column: 12885_2017_3423_MOESM9_ESM.xlsx-upstream_inhibited_ranked-GSE33426
Caption: IPA predicted that 1**9**  The meta-analysis of ESCC gene expression studies. (XLSX 438 kb)
Genes (63): ALDH2, ZBTB16, KDM5B, UXT, GFI1, BNIP3L, TFAP2C, CDKN1A, HDAC1, SET, XDH, ABCB4, DKK1, PTPN6, SPDEF, IRF4, GLIS2, CD28, RB1, GPS2, NEUROG1, APOE, TGFBR3, CR1L, TOB1, ALDH1A2, ACKR2, CAT, CDKN2A, COL18A1, GMNN, IRF2, ATP7B, TAF4, DSP, SMAD7, ACOX1, NUPR1, BTK, AQP11, FUT8, MXI1, SOD1, SOCS1, SOX3, FOXA1, KLF2, E2F6, SOX1, PTX3, IL1RN, TRIM24, ADA, RBL1, DYRK1A, GPX1, INSIG1, TCF3, PKD1, FHIT, RBL2, FBN1, CCN5

Column: 12885_2017_3423_MOESM9_ESM.xlsx-upstream_inhibited_ranked-GSE33810
Caption: IPA predicted that 1**9**  The meta-analysis of ESCC gene expression studies. (XLSX 438 kb)
Genes (36): FN1, WNT1, MYB, NR1H3, SAMSN1, EGF, EIF2AK4, OLR1, ERG, HGF, CTNNB1, EGR2, ETS1, FSHB, HNRNPK, ERBB2, BRD2, SHH, ANGPT2, CASP1, SP3, FSHR, EDN1, CCND1, ERBB4, TGFB3, NRIP1, ADAM17, IGFBP2, MEF2D, PTPRJ, F3, SP1, AHI1, TGFB1, TNFRSF1B

Column: 12885_2017_3423_MOESM9_ESM.xlsx-upstream_inhibited_ranked-GSE45670
Caption: IPA predicted that 1**9**  The meta-analysis of ESCC gene expression studies. (XLSX 438 kb)
Genes (53): IL10RA, H1-6, GATA3, IRF4, NR3C1, INSIG1, THRA, POU5F1, SMARCB1, ADA, FOXF1, ACKR2, GATA4, TNFRSF11B, KLF2, MAPK1, EBF2, GH1, PTEN, CDKN1A, IPMK, IL1RN, NREP, GLI3, VIP, HAND2, DMD, WLS, TCF7L2, GATA6, TRIM24, SRF, RBL2, MEF2C, POR, BNIP3L, HNF4A, GDF9, P2RY14, SOX7, MYOCD, MYOD1, KDM5B, PDCD1, DYRK1A, TBX5, PAX1, KCNK9, TWIST2, MKNK1, PIN1, IL10, TWIST1

Column: 12885_2017_3423_MOESM9_ESM.xlsx-upstream_inhibited_ranked-Unnamed_14
Caption: IPA predicted that 1**9**  The meta-analysis of ESCC gene expression studies. (XLSX 438 kb)
Genes (9): CLDN7, EHF, TCF3, IL13, TP53, FGFR1, CD28, CDKN2A, ESRRA

Column: 12885_2017_3423_MOESM9_ESM.xlsx-PIVOT_TABLE_ACTIVATION-Unnamed_0; 12885_2017_3423_MOESM9_ESM.xlsx-COMBINED_ACTIVATION-gene_name; 12885_2017_3423_MOESM9_ESM.xlsx-activation_total-Count_of_gene_name
Caption: IPA predicted that 1**9**  The meta-analysis of ESCC gene expression studies. (XLSX 438 kb)
Genes (402): IKBKG, PLAUR, HSF2, AREG, PGF, SMARCA2, KLF4, NCOA3, FOSL1, ERG, APC, CREB3L1, IRF8, HOXD3, CD247, PRKG1, MYCN, TGFBR1, PPARGC1A, MBD2, ARNT2, MYD88, OLR1, ATF4, GMNN, BNIP3L, IL5, CTLA4, BAX, IGFBP2, IL2, TREM1, PDGFC, NFE2L1, XIAP, RBL2, ELF3, IL22, IL17F, BID, NOD2, AQP1, TRAF2, NTRK2, SOX3, SHH, PPIF, EZH2, CSF1, ERBB2, IL18, EDN1, CEBPB, DYRK1A, IFNA2, PLAT, FOXM1, TAF4B, CD40LG, AR, TGFB3, MGAT5, STAT4, MAVS, PIM1, NR3C1, SP1, KLF2, TASP1, HMGB1, RAC1, SOX2, PKM, A2M, MYOD1, HIF1A, CHD4, TP53, IL13, CDKN1A, IFNA6, BSG, STAU1, MAP2K1, CLDN7, MTPN, EDNRA, CCN2, IFNA10, ITGAV, RELA, LCN2, GDNF, IL1B, GDF2, IGF1, IL19, IFNL1, PTK2, PRL, STAT3, KRAS, RUNX2, TLR5, CD24, ABL1, CCND1, INHBB, S100A6, HOXD10, FLT1, SPP1, CCL3, CD44, ELK1, S100A8, SMAD4, TBX5, HCAR2, TLR3, PRKCB, TICAM1, MAP2K4, CCNK, TNF, GRP, PRDM1, IFNA5, SPIB, ZBTB16, MSC, RB1, STAT2, PARP9, EBF1, ACKR2, IRF3, CXCR4, REL, PDLIM2, PLIN5, FOXO1, JUNB, PARP1, TLR4, IL3, IFNG, FGFR1, IL10RA, CREBBP, TINCR, SRC, CKS1B, TCF7L2, MYBL2, FGF7, FAS, IFNA7, ROCK2, SRF, CXCL12, SMAD1, HTT, MAP3K14, CCL11, EIF4G1, KLF5, RUNX1, MAP3K7, SAMSN1, RBL1, AURKB, HRAS, ANXA7, VDR, PPARG, MYB, LIF, AIRE, CDKN2A, TGFBR2, SATB1, SNAI1, STAT6, CCL5, WNT1, TOB1, CTNNB1, IFNA4, PTGS2, IFNB1, NGF, LEP, MYCBP, IL1RN, RARA, IGF1R, PRKCI, EPAS1, EGF, S100A9, FZD9, E2F3, GLI1, PTH, IL1A, PPRC1, NFKBIA, GATA4, FUT8, HGF, RCAN1, ETV5, INHBA, ACTB, KRT17, HNF4A, YAP1, MET, LIPE, ETS1, JAK1, ORMDL3, EHF, ZAP70, NRG1, XBP1, MAP3K1, SEMA7A, IL17C, RIGI, FOXF2, HNF1A, EGFR, TNFRSF14, NUPR1, TCF4, MAP2K6, FBN1, IKBKB, PGR, ITGB3, BMP2, IKBKE, PRNP, JAK2, IRF4, NAMPT, IL17RA, CNTF, CR1L, CD2, SIM1, STING1, JUN, TLR7, TNFSF11, UPF2, TRPV4, PTGER2, ACTL6A, RNF31, IFNAR2, TGFB1, GNRH1, NDRG1, KCNK9, F3, IL10, PAF1, KITLG, NKX2-1, SYVN1, NFE2L2, MAPK3, ESR1, RABL6, TNFSF13B, PRKCA, E2F2, PRKCE, CDH1, SCD, PCDH11Y, UHRF2, TNFSF12, IL17A, F2, VEGFA, CREB1, IL6R, TNFRSF1B, ANGPT2, TRADD, FGF2, EIF2AK2, SMOC2, PTHLH, MAP2K3, SMAD3, CSF1R, NOS2, IGF2BP1, IL4, GLI2, CCN1, IFNA14, ADAM17, PLG, SMARCB1, IFNA21, CXCL8, CD14, PRKCD, TBX2, SOX4, AGT, RETNLB, SOX1, BRD4, TRAF3IP2, FN1, TFDP1, KAT6A, MEF2C, APP, CD38, SELPLG, NFKB1, DOCK8, NOTCH3, ADA, IL33, SMARCA4, GAST, POU5F1, CHUK, RAF1, EIF4E, BCL3, ETV4, ERBB4, TRAF6, RASSF1, SASH1, IRF5, LTBR, CSF2, RELB, IL27, SPDEF, SMAD2, LEF1, EP400, MKNK1, IHH, GNA12, PIK3R1, IL6, TP63, BMP6, STAT1, FGF1, MYC, TWIST2, PAX8, OSM, ABCB4, MERTK, S100A7, CD40, MITF, IFNA16, HRG, GRB2, E2F1, HAND2, DEF6, TLR9, TNFRSF1A, RET, TFAP4, MIF, MED1, JAG1, IL21, AXL, MYOCD, AKT1, CBX5, PIN1, PDGFB, IFI16, IRF7, IFNA8, IRF1, EGR1, VGLL3, TLR2, FGF8, WNT3A, HEY2

Column: 12885_2017_3423_MOESM9_ESM.xlsx-PIVOT_TABLE_INHIBITION-Unnamed_0; 12885_2017_3423_MOESM9_ESM.xlsx-COMBINED_INHIBITION-GENE_NAME; 12885_2017_3423_MOESM9_ESM.xlsx-inhibition_total-Count_of_GENE_NAME
Caption: IPA predicted that 1**9**  The meta-analysis of ESCC gene expression studies. (XLSX 438 kb)
Genes (244): GATA6, ERG, CDKN2A, TRAF6, RB1, CXCL8, IL6R, ESRRA, NREP, ELF3, TNFSF12, GDF9, DSP, GPS2, PLAUR, FSHB, THRA, MXI1, IL32, GLIS2, HCAR2, POU5F1, KRT17, PDLIM2, F3, KLF2, DYRK1A, PRKAR1A, NKX2-1, EGR2, EGFR, ZBTB16, SAMSN1, GMNN, TGFB1, TNFRSF1B, NAMPT, NRIP1, GPX1, SPP1, ADA, SPDEF, HNF1A, CD28, PTEN, NOD2, TGFBR3, APC, TNFSF11, FOXO1, ACTN4, RARA, HDAC2, SP3, DKK1, PTPN6, IRF7, SOX3, NUPR1, OSM, MEF2C, APOE, HMGB1, ELK1, SET, CR1L, PKD1, TCF7L2, TFAP2C, DNASE2, SOCS1, ADAM17, IL1B, TBX5, TWIST1, H1-6, EDN1, PTGER2, IL13, FHIT, AQP11, PPARG, GLIS1, FUT8, ATIC, AR, ALDH2, SMARCB1, ABCB4, ALDH1A2, SMAD7, TWIST2, TCF3, FBN1, KCNK9, CTNNB1, LEPR, IGFBP2, MEF2D, FOXA1, ITGAV, S100A7, E2F2, PTPRJ, NDUFA13, HNF1B, CDH1, MAP3K7, TOB1, CTLA4, GFI1, NR3C1, KDM5B, MYOD1, HAND2, KLF5, ALOX5, NEUROG1, IRF4, FGF2, MAPK1, CEBPE, IPMK, WNT1, IHH, RBL1, VGLL3, EIF2AK4, SOX7, RBL2, IL17RA, IRF2, BNIP3L, UXT, GATA3, CCN5, CHADL, CEBPB, ORMDL3, POMC, IL3, CYBB, NR1H3, TGFB3, PTX3, FOXO3, ANGPT2, SMARCE1, BTK, PLAU, E2F1, RNF216, AURKB, CBX5, HMOX1, CLDN7, CCN1, MAVS, NTRK2, SRF, TRIM24, SRC, RPS6KB1, EBF2, SOD1, BRD2, CCND1, ERBB2, SP1, PSEN1, PIN1, E2F3, ERBB4, IL1RN, ATP7B, HSF1, TBX2, ACOX1, CSF2, AGT, HNF4A, ACKR2, TRADD, E2F6, FN1, CASP1, IL17F, P2RY14, IL10, DMD, FOXM1, SOX1, CDKN1A, GATA4, CD40LG, PDCD1, RABL6, MYOCD, MYB, EHF, FOSL1, FOXF2, OLR1, KAT6A, PTGS2, TAF4, FOXF1, VIP, HDAC1, CAT, IL1A, FGFR1, IL10RA, POR, PAX1, FSHR, PPARGC1A, RET, INSIG1, NLRP3, AHR, TP53, EGF, HGF, TNF, EP400, AKT1, NR1I3, MKNK1, GLI3, CEBPA, WLS, LIF, SHH, IKBKE, HNRNPK, ETS1, GH1, COL18A1, AHI1, TNFRSF11B, PRKG1, TNFSF13B, XDH
